Paper: PMC12358370
Gene lists read by software from the paper's tables and supplementary files (Rummagene). Names were converted to human gene symbols, whatever the organism studied; row order is not kept.

Column: fnmol-18-1641793.nxml-TABLE_1-Gene
Genes (45): NEFL, LRSAM1, MFN2, SCN9A, HSPB8, CHCHD10, FBLN5, REEP1, SARS1, ATL1, HSPB1, KARS1, PRPS1, LAS1L, DNM2, SOX10, AARS1, WARS1, KIF1A, GBF1, PMP2, KIF1B, HNRNPA1, WNK1, KCNIP1, MED25, HOXD10, SLC25A1, GDAP1, RAB7A, TFG, PMP22, RAB40B, SPTLC1, VRK1, HARS1, ABHD12, VWA1, DCTN1, FIG4, MPZ, NRG1, GARS1, DGAT2, LITAF
